Source: Rummagene, which extracts columns of genes from supplementary tables. Genes are given as human symbols even where the study used another organism, and not in the table's order.

Genes (5): FOSL1, GAPDH, HNRNPA2B1, KDR, NFATC3
Column: 10565_2024_9890_MOESM4_ESM.docx-0-Gene

Paper: PMC11166796
